Gene lists read by software from the paper's tables and supplementary files (Rummagene). Names were converted to human gene symbols, whatever the organism studied; row order is not kept.

Genes (96): KIZ RIBC2 MAP1B RANBP3L KHSRP FJX1 MT2A NAA16 KRABD1 FGD3 BRD3 CTSZ AFF1 SBK1 MAST4 CD38 ADGRA3 ARGLU1 TFF3 DACT2 PALM3 SNX27 SPTLC3 MT1E CA4 TCF7L2 ERP27 NPPB SMG1 DLK1 MDK DMTF1 HOXC12 LAD1 MT1F CES1 MT1M PHF8 NPC1L1 TPM4 PTPN14 TIMP2 SRGAP2B ZFP36L2 NPDC1 EDN1 OSBP2 FKBP1A DPYSL3 CTSE NIPAL1 TTN GATA2 ISX PPME1 WNK2 ACE2 FGD4 HP1BP3 KRAS STX2 TM4SF1 ABCB1 UTRN KIF5C CYP2B6 TUBB3 SRSF11 ZNF71 HSPG2 PI3 GABRB1 PDGFA PRKAR2B GNAZ CPT1A PHGR1 TBL1XR1 TRABD2A FAM177A1 TET2 CYB5R2 SFN RAB37 PPP2R2B AFDN CLSPN CBX5 CAVIN1 DPYSL5 P3H4 NPNT PAK5 CITED4 CLRN3 PIEZO2
Column: 41467_2019_8299_MOESM3_ESM.xlsx-Upregulated_genes-Gene_Symbol
Caption: genes and 3660 downregulated genes (most highly regulated genes are listed in Supplementary Data **1**)  Supplementary Data 1

Genes (91): CD38 RPL5 RDX TRAM1 SMPD3 NCKAP1 HLF AIDA DDX21 LYPLA1 CPS1 PPFIA1 HOXB6 ZNF664 SLC35B3 ATP5F1B HPR CRYZ STOML2 CD164 TPD52L1 RRM2 BMAL1 PPP1CC DPYD UBE2L6 HPGD HIGD1A SERINC3 PCNP MT1M SPX DENND1B MT1B SDHB LGI2 MT1E AKR1C1 DNAJB9 SLC35G1 FBXO22 PGC LDHB PAH NR2F2 ARHGAP5 HP COTL1 STEAP1 ARHGAP18 SLC6A14 LDHA CLIC4 RNF6 CYCS EEF1A1 RANBP3L SELENOT SMPDL3B IL17RB SNX3 LRRC58 TACC1 ROR1 CNIH1 MT2A MEST MT1F PGAM1 A2M ATF1 BTAF1 GUCY1A1 CDA FUT3 LAPTM4B AHCY INPP1 LANCL1 CSF3R DHX15 PDLIM3 GJA1 DLK1 TNPO1 SDHC MTPN CIAO2A TOP2A PRDX3 UBE2E3
Column: 41467_2019_8299_MOESM3_ESM.xlsx-Downregulated_genes-Gene_Symbol
Caption: genes and 3660 downregulated genes (most highly regulated genes are listed in Supplementary Data **1**)  Supplementary Data 1

Paper: PMC6343007
